Paper: PMC10108486
Gene lists read by software from the paper's tables and supplementary files (Rummagene). Names were converted to human gene symbols, whatever the organism studied; row order is not kept.

Column: 11658_2023_443_MOESM2_ESM.xlsx-Sheet1-Table_S2_The_list_of_primer_sequences_used_in_the_study
Caption: Table S1. The primer sequences used in this study are listed in Additional file **2**  Additional file 2: Table S2. The list of primer sequences used in the study
Genes (14): PLD1 EMP1 CPEB2 HBEGF GAPDH RPL21 PARM1 FOS SAT1 CYP2J2 LAMP3 BST2 MUC13 KLF4
